Source: Rummagene, which extracts columns of genes from supplementary tables. Genes are given as human symbols even where the study used another organism, and not in the table's order.

Genes (18): LPL, APOE, TOMM40, HMGCR, NR1H3, LIPC, NECTIN2, CETP, LPA, PLTP, FADS1, SCARB1, ABCA1, LDLR, GAS6, SORT1, PCSK9, PAFAH1B2
Column: v1.xml-Table_1-Nearest_Gene

Paper: PMC4198330
